Gene lists read by software from the paper's tables and supplementary files (Rummagene). Names were converted to human gene symbols, whatever the organism studied; row order is not kept.

Genes (8): PPIL1, HSPA5, PPFIBP2, KCNC3, PRMT7, TRIM14, LRCH4, TFRC
Column: supp_jem.20130736_JEM_20130736_TableS2.xlsx-sig6nolsc_txt-Unnamed_675
Caption: Supplemental Material

Genes (8): HSPA9, KCNC4, LRFN3, PPP1R2, PPRC1, TRIM21, TGFA, TRIP13
Column: supp_jem.20130736_JEM_20130736_TableS2.xlsx-sig6nolsc_txt-Unnamed_676
Caption: Supplemental Material

Genes (9): TGFBR2, HSPBP1, PPP2R2A, TRIM22, LRP10, PPT1, KCNE4, PSIP1, TRIP6
Column: supp_jem.20130736_JEM_20130736_TableS2.xlsx-sig6nolsc_txt-Unnamed_677
Caption: Supplemental Material

Genes (9): MACROD1, TRIM5, PSTPIP1, TGOLN2, TROAP, KCNF1, PPP2R5C, MGLL, NOP16
Column: supp_jem.20130736_JEM_20130736_TableS2.xlsx-sig6nolsc_txt-Unnamed_678
Caption: Supplemental Material

Genes (9): PRCC, LRP5, MICA, CCDC59, PTAFR, KCNH2, ACOT13, TRIO, TSC22D1
Column: supp_jem.20130736_JEM_20130736_TableS2.xlsx-sig6nolsc_txt-Unnamed_679
Caption: Supplemental Material

Genes (10): LRRC20, PTCD1, THOP1, ERI3, TSG101, KCNH5, HSP90AB1, MICAL2, FLOT2, SLC66A2
Column: supp_jem.20130736_JEM_20130736_TableS2.xlsx-sig6nolsc_txt-Unnamed_680
Caption: Supplemental Material

Genes (11): AAMDC, MYO18A, MID1IP1, HSPD1, TSC22D1, TSN, PRPF19, FLT4, KCNIP2, LSS, SLC66A3
Column: supp_jem.20130736_JEM_20130736_TableS2.xlsx-sig6nolsc_txt-Unnamed_681
Caption: Supplemental Material

Genes (11): PTGES2, TIMM13, GFUS, FLVCR1, MID2, PRDM5, TTC14, KCNJ5, PRPF31, LTB, HSPH1
Column: supp_jem.20130736_JEM_20130736_TableS2.xlsx-sig6nolsc_txt-Unnamed_682
Caption: Supplemental Material

Genes (11): KCNK10, FOXN2, PRKACB, FLYWCH1, TTF2, MRTFA, PRPF4, LTBP3, TIMP2, PTPRA, TTC17
Column: supp_jem.20130736_JEM_20130736_TableS2.xlsx-sig6nolsc_txt-Unnamed_683
Caption: Supplemental Material

Genes (11): TJP2, PWWP2B, PRKAG2, FMR1, HTR7, KCNK4, TTK, BCAM, MLH3, PRPS1, TUBA1C
Column: supp_jem.20130736_JEM_20130736_TableS2.xlsx-sig6nolsc_txt-Unnamed_684
Caption: Supplemental Material

Genes (11): TUBB2A, KMT2A, TTLL7, HTRA2, TJP3, SMCO4, PRR3, LY6E, QTRT2, KCNK7, CAVIN3
Column: supp_jem.20130736_JEM_20130736_TableS2.xlsx-sig6nolsc_txt-Unnamed_685
Caption: Supplemental Material

Genes (11): KCNN3, CENPV, PRKD3, MMP1, TKT, FOSL2, RAB11FIP4, HYOU1, TUBA4A, LY6G5C, TUBB4B
Column: supp_jem.20130736_JEM_20130736_TableS2.xlsx-sig6nolsc_txt-Unnamed_686
Caption: Supplemental Material

Genes (9): MMP24, PRKCQ, FICD, RAB1A, TUBB3, PRR7, TLE4, MADD, FOXA1
Column: supp_jem.20130736_JEM_20130736_TableS2.xlsx-sig6nolsc_txt-Unnamed_687
Caption: Supplemental Material

Genes (11): TM2D1, MRPL57, RAB20, ICAM2, LONP1, TUBA1A, PRKD2, FOXC2, MALL, TUBD1, KCNQ2
Column: supp_jem.20130736_JEM_20130736_TableS2.xlsx-sig6nolsc_txt-Unnamed_688
Caption: Supplemental Material

Genes (11): KCTD1, TM2D3, PSEN2, TMX4, RAB3IL1, PRKX, MRPL11, NIPAL4, FOXD1, TUBB, MAN1B1
Column: supp_jem.20130736_JEM_20130736_TableS2.xlsx-sig6nolsc_txt-Unnamed_689
Caption: Supplemental Material

Genes (11): ID1, RAB40C, KCTD15, TUBB2A, PTCD2, MAN2B1, FOXF2, MRPL2, ERP44, PRMT2, TM9SF4
Column: supp_jem.20130736_JEM_20130736_TableS2.xlsx-sig6nolsc_txt-Unnamed_690
Caption: Supplemental Material

Genes (11): MT2A, KCTD17, RABEP2, IER2, FOXO1, TUBB4B, PROCR, TMBIM4, TXNDC9, MAOA, PTDSS1
Column: supp_jem.20130736_JEM_20130736_TableS2.xlsx-sig6nolsc_txt-Unnamed_691
Caption: Supplemental Material

Genes (11): FOXO3, PRPF39, TUBD1, MAP1A, GLRX3, IER3, MTA1, PTDSS2, KCTD19, IFT27, TMCC3
Column: supp_jem.20130736_JEM_20130736_TableS2.xlsx-sig6nolsc_txt-Unnamed_692
Caption: Supplemental Material

Genes (11): FOXP1, RAC3, PRRG2, IER5, PTMA, MAP2K2, UBD, TULP4, KCTD2, SLC9D1, MTCH1
Column: supp_jem.20130736_JEM_20130736_TableS2.xlsx-sig6nolsc_txt-Unnamed_693
Caption: Supplemental Material

Genes (11): PSAP, TXNDC9, TMED2, HACD3, MAP2K3, IFNE, RAG1, KCTD5, FOXP4, MTERF1, UBE2D3
Column: supp_jem.20130736_JEM_20130736_TableS2.xlsx-sig6nolsc_txt-Unnamed_694
Caption: Supplemental Material

Genes (11): IFNGR2, UBE2L6, CEMIP2, MTMR2, SLC50A1, TXNRD1, RUBCN, MAP3K11, FOXQ1, CYTIP, PTPRA
Column: supp_jem.20130736_JEM_20130736_TableS2.xlsx-sig6nolsc_txt-Unnamed_695
Caption: Supplemental Material

Genes (10): UBTD1, PSENEN, TMEM33, MUC1, MAP3K12, PUS1, TYMS, FRAT1, RANBP1, KIAA0319
Column: supp_jem.20130736_JEM_20130736_TableS2.xlsx-sig6nolsc_txt-Unnamed_696
Caption: Supplemental Material

Genes (10): UCHL3, PSME1, TMEM40, MAP4, RAP2C, FRAT2, TYSND1, MUC3B, PUS3, IGSF9B
Column: supp_jem.20130736_JEM_20130736_TableS2.xlsx-sig6nolsc_txt-Unnamed_697
Caption: Supplemental Material

Genes (10): UCHL5, TMEM45A, UACA, IL10RA, MUC5AC, MAPK10, RAPGEF1, PTGS1, NCS1, PWP2
Column: supp_jem.20130736_JEM_20130736_TableS2.xlsx-sig6nolsc_txt-Unnamed_698
Caption: Supplemental Material

Genes (11): UGDH, PYCR1, MUC6, PTK2B, RRP12, TLCD4, UBE2C, RASGRP2, IL11, MAPK11, FSD1
Column: supp_jem.20130736_JEM_20130736_TableS2.xlsx-sig6nolsc_txt-Unnamed_699
Caption: Supplemental Material

Genes (11): RCOR2, UGT1A10, CENPI, MAPK14, HACD4, IL13RA2, MUC7, HAUS5, QSOX2, UBE2D3, TMEM63B
Column: supp_jem.20130736_JEM_20130736_TableS2.xlsx-sig6nolsc_txt-Unnamed_700
Caption: Supplemental Material

Genes (11): DRAM2, ZSWIM8, FTO, MVD, USP15, PTPN1, MAPK4, REC8, IL1A, UBE2S, QTRT1
Column: supp_jem.20130736_JEM_20130736_TableS2.xlsx-sig6nolsc_txt-Unnamed_701
Caption: Supplemental Material

Genes (10): UPF1, TMPRSS2, MVP, MAPK8IP1, QTRT2, MRM2, PTPN18, UBE2T, IL1B, USP18
Column: supp_jem.20130736_JEM_20130736_TableS2.xlsx-sig6nolsc_txt-Unnamed_702
Caption: Supplemental Material

Genes (10): UBL3, MYH14, PTPN21, RAB39B, IL36G, TMPRSS4, VASP, FURIN, MAPK9, RER1
Column: supp_jem.20130736_JEM_20130736_TableS2.xlsx-sig6nolsc_txt-Unnamed_703
Caption: Supplemental Material

Genes (10): RETNLB, MYH9, TNFRSF12A, POFUT4, UBQLN2, IL33R, RABEPK, PTPN22, MAPKAPK2, VAV1
Column: supp_jem.20130736_JEM_20130736_TableS2.xlsx-sig6nolsc_txt-Unnamed_704
Caption: Supplemental Material

Genes (11): FUT8, UBXN11, PTPN6, IL36R, MYORG, MAPRE2, VAV3, MYL6, RAD23A, RGMA, TNFRSF21
Column: supp_jem.20130736_JEM_20130736_TableS2.xlsx-sig6nolsc_txt-Unnamed_705
Caption: Supplemental Material

Genes (10): RGS1, MYO10, PTPRC, VCL, UHRF1, RAD50, IL1RN, MAPRE3, KDSR, TNPO3
Column: supp_jem.20130736_JEM_20130736_TableS2.xlsx-sig6nolsc_txt-Unnamed_706
Caption: Supplemental Material

Genes (9): UNC5CL, RAE1, FZD1, PTPRCAP, TOB1, MYO1E, IL20, VEGFA, RGS12
Column: supp_jem.20130736_JEM_20130736_TableS2.xlsx-sig6nolsc_txt-Unnamed_707
Caption: Supplemental Material

Genes (10): VGF, PTS, TOLLIP, FZD8, KAT6A, RGS6, RAG1, UNG, IL23A, MAST2
Column: supp_jem.20130736_JEM_20130736_TableS2.xlsx-sig6nolsc_txt-Unnamed_708
Caption: Supplemental Material

Genes (11): TOMM40, NAPA, EZR, PUM2, G3BP2, IL24, USP1, NCKAP5L, RAN, MAZ, RHEB
Column: supp_jem.20130736_JEM_20130736_TableS2.xlsx-sig6nolsc_txt-Unnamed_709
Caption: Supplemental Material

Genes (10): TOR3A, NASP, PURA, USP13, GAB1, RHOV, WARS1, IL4R, MC1R, RANBP1
Column: supp_jem.20130736_JEM_20130736_TableS2.xlsx-sig6nolsc_txt-Unnamed_710
Caption: Supplemental Material

Genes (10): USP16, TP53RK, GAB2, NBL1, MCF2L, RAB14, ARHGAP32, WDR1, IPO5, IL6
Column: supp_jem.20130736_JEM_20130736_TableS2.xlsx-sig6nolsc_txt-Unnamed_711
Caption: Supplemental Material

Genes (11): USP53, MCM3AP, IL6R, TPBG, RAVER2, CASD1, WDR77, RAB23, WDR97, GABARAPL1, RIMS4
Column: supp_jem.20130736_JEM_20130736_TableS2.xlsx-sig6nolsc_txt-Unnamed_712
Caption: Supplemental Material

Genes (9): USP6NL, RAB2B, NCBP1, MAK16, IL6ST, CARMIL2, TPI1, MECP2, WNT5A
Column: supp_jem.20130736_JEM_20130736_TableS2.xlsx-sig6nolsc_txt-Unnamed_713
Caption: Supplemental Material

Genes (10): MED9, RBM15B, TPM3, NCLN, RNF151, VANGL1, WNT7B, CXCL8, GABPB2, RAB38
Column: supp_jem.20130736_JEM_20130736_TableS2.xlsx-sig6nolsc_txt-Unnamed_714
Caption: Supplemental Material

Genes (11): ILF3, INTS9, WWTR1, RNF187, KIF26A, RAB40C, VCAM1, NCOR2, TRIM8, GAD1, MEF2D
Column: supp_jem.20130736_JEM_20130736_TableS2.xlsx-sig6nolsc_txt-Unnamed_715
Caption: Supplemental Material

Genes (11): METRN, VCL, ILKAP, RNPEPL1, GAGE5, YIF1A, NDRG1, KIF5C, RCC1, RAB4B, TRIP12
Column: supp_jem.20130736_JEM_20130736_TableS2.xlsx-sig6nolsc_txt-Unnamed_716
Caption: Supplemental Material

Genes (10): ROR1, MFN2, BPNT2, YIPF6, NDST1, MND1, RAB6B, KIFC1, RCC2, VEGFC
Column: supp_jem.20130736_JEM_20130736_TableS2.xlsx-sig6nolsc_txt-Unnamed_717
Caption: Supplemental Material

Genes (10): TSPAN1, MGAT1, DENND5A, NDUFS8, RCL1, INHBA, ZFAND5, GAL, VIM, KLF16
Column: supp_jem.20130736_JEM_20130736_TableS2.xlsx-sig6nolsc_txt-Unnamed_718
Caption: Supplemental Material

Genes (11): ZC3H12A, RABEP1, B4GALNT1, AMER1, RCN1, KLF9, NEDD9, MGAT3, INPP1, TSPAN13, VPS25
Column: supp_jem.20130736_JEM_20130736_TableS2.xlsx-sig6nolsc_txt-Unnamed_719
Caption: Supplemental Material

Genes (10): INSIG1, VPS37C, REPIN1, NSMF, MGAT4B, TSPAN33, ZFAND1, CSGALNACT2, RAC1, KLHDC3
Column: supp_jem.20130736_JEM_20130736_TableS2.xlsx-sig6nolsc_txt-Unnamed_720
Caption: Supplemental Material

Genes (9): SLC50A1, VPS72, NEO1, REXO2, ZFP36, INSL3, KLHDC4, GALNT1, TSPAN8
Column: supp_jem.20130736_JEM_20130736_TableS2.xlsx-sig6nolsc_txt-Unnamed_721
Caption: Supplemental Material

Genes (7): TTLL3, KLHL14, REXO4, RAI14, GATA2, NEU1, ZNF157
Column: supp_jem.20130736_JEM_20130736_TableS2.xlsx-sig6nolsc_txt-Unnamed_722
Caption: Supplemental Material

Genes (9): ZNF236, NF2, POC1A, KLK15, SBSPON, GATA4, C3orf52, TRMT10C, RAI2
Column: supp_jem.20130736_JEM_20130736_TableS2.xlsx-sig6nolsc_txt-Unnamed_723
Caption: Supplemental Material

Genes (10): GATAD2A, RGMB, RASA3, DCAF7, IPO7, NFIC, KLK3, ZBTB18, TUBB2A, RPL10
Column: supp_jem.20130736_JEM_20130736_TableS2.xlsx-sig6nolsc_txt-Unnamed_724
Caption: Supplemental Material

Genes (10): NFKB2, RGS16, PYM1, TUBB4B, RPL23A, ZNF267, RASSF5, KLK4, IQGAP1, GBE1
Column: supp_jem.20130736_JEM_20130736_TableS2.xlsx-sig6nolsc_txt-Unnamed_725
Caption: Supplemental Material

Genes (10): GBP1, WIPF2, ZNF281, TUFT1, IRAK1, RBM39, RPL27, KLKB1, NFKBIB, RHOBTB3
Column: supp_jem.20130736_JEM_20130736_TableS2.xlsx-sig6nolsc_txt-Unnamed_726
Caption: Supplemental Material

Genes (10): RPL27A, NFRKB, IRAK2, TUSC3, GCA, CCN4, RBM5, ZYX, KNG1, RIOK1
Column: supp_jem.20130736_JEM_20130736_TableS2.xlsx-sig6nolsc_txt-Unnamed_727
Caption: Supplemental Material

Genes (10): KRT19, NME4, RBP1, MICA, WSB1, IRF2BP2, RPL37A, GCH1, RNASET2, TMX2
Column: supp_jem.20130736_JEM_20130736_TableS2.xlsx-sig6nolsc_txt-Unnamed_728
Caption: Supplemental Material

Genes (10): RPL38, KRT7, RNF168, RBPMS, GDF1, YWHAH, MID2, NOL6, ISG20, TXNIP
Column: supp_jem.20130736_JEM_20130736_TableS2.xlsx-sig6nolsc_txt-Unnamed_729
Caption: Supplemental Material

Genes (9): MRM3, YY1, GDI1, AEN, RPLP2, TXNRD1, MINK1, RCSD1, NOMO1
Column: supp_jem.20130736_JEM_20130736_TableS2.xlsx-sig6nolsc_txt-Unnamed_730
Caption: Supplemental Material

Genes (10): ZBTB7A, UAP1L1, STBD1, NPAS2, RNPS1, KRT85, RPS10, ITGA2, RECK, MKRN1
Column: supp_jem.20130736_JEM_20130736_TableS2.xlsx-sig6nolsc_txt-Unnamed_731
Caption: Supplemental Material

Genes (9): L2HGDH, REEP3, NPC2, MLLT3, ITGA3, ZC3HC1, GFPT1, UBA3, RPS11
Column: supp_jem.20130736_JEM_20130736_TableS2.xlsx-sig6nolsc_txt-Unnamed_732
Caption: Supplemental Material

Genes (10): L3MBTL1, NPR2, UBE2D2, MMP11, ITGA5, GFPT2, RELB, RPS19, RRP9, ZCCHC10
Column: supp_jem.20130736_JEM_20130736_TableS2.xlsx-sig6nolsc_txt-Unnamed_733
Caption: Supplemental Material

Genes (9): UBE2M, NQO1, ITGA6, MMP24, RPUSD3, CREBZF, GGA2, LAMA2, REPS1
Column: supp_jem.20130736_JEM_20130736_TableS2.xlsx-sig6nolsc_txt-Unnamed_734
Caption: Supplemental Material

Genes (10): MTARC2, RTN4RL1, DPCD, LAMP3, UBE2R2, NR1H3, ITGB1, ZFX, RFXANK, GHR
Column: supp_jem.20130736_JEM_20130736_TableS2.xlsx-sig6nolsc_txt-Unnamed_735
Caption: Supplemental Material

Genes (10): UBQLN1, MPDU1, RUNX2, LARP1, ITGB3, RGS18, TMEM201, ZMYM1, NR2F6, GJC1
Column: supp_jem.20130736_JEM_20130736_TableS2.xlsx-sig6nolsc_txt-Unnamed_736
Caption: Supplemental Material

Genes (9): LAT, ZMYND19, GJC1, RHBDF1, RUNX3, MPV17, UCP2, ITGB4, NRBP1
Column: supp_jem.20130736_JEM_20130736_TableS2.xlsx-sig6nolsc_txt-Unnamed_737
Caption: Supplemental Material

Genes (9): GKAP1, MR1, RHOC, NRGN, UGP2, LCN6, EIF6, SAA2, ZNF207
Column: supp_jem.20130736_JEM_20130736_TableS2.xlsx-sig6nolsc_txt-Unnamed_738
Caption: Supplemental Material

Genes (9): MSX2, ITGB5, LDB3, ZNF217, NRP1, RHOH, ADCY10, GLP1R, VAMP5
Column: supp_jem.20130736_JEM_20130736_TableS2.xlsx-sig6nolsc_txt-Unnamed_739
Caption: Supplemental Material

Genes (10): ZNF24, VAMP8, SAE1, NSUN5, LDHD, RHOQ, RPIA, STT3A, MT1F, GLRB
Column: supp_jem.20130736_JEM_20130736_TableS2.xlsx-sig6nolsc_txt-Unnamed_740
Caption: Supplemental Material

Genes (9): ZRANB2, MT2A, VAT1, RPL22L1, LDLR, ITPK1, GLT8D1, SALL3, NUCB1
Column: supp_jem.20130736_JEM_20130736_TableS2.xlsx-sig6nolsc_txt-Unnamed_741
Caption: Supplemental Material

Genes (10): RPL4, MTA1, ZNF281, VEGFA, PPP6R1, LEF1, RIMS2, GLTP, ITPKC, NUDC
Column: supp_jem.20130736_JEM_20130736_TableS2.xlsx-sig6nolsc_txt-Unnamed_742
Caption: Supplemental Material

Genes (10): NUDT3, SCAMP4, P3H2, MTHFS, ZNF367, RPL7L1, RMND5B, GLUD1, VGLL4, ITPR3
Column: supp_jem.20130736_JEM_20130736_TableS2.xlsx-sig6nolsc_txt-Unnamed_743
Caption: Supplemental Material

Genes (10): GLUD2, RNF103, LGI4, VILL, MUC1, RPP14, JARID2, NUP160, ZNF414, SCARA5
Column: supp_jem.20130736_JEM_20130736_TableS2.xlsx-sig6nolsc_txt-Unnamed_744
Caption: Supplemental Material

Genes (9): RPP25, NUP50, RNF11, GMNN, SCARB1, JMJD1C, MUC3B, MZF1, LGR4
Column: supp_jem.20130736_JEM_20130736_TableS2.xlsx-sig6nolsc_txt-Unnamed_745
Caption: Supplemental Material

Genes (10): ZNF521, RPP40, GNA12, KDM4B, SCGB3A1, MVD, RNF130, WDR1, LHB, NUP62
Column: supp_jem.20130736_JEM_20130736_TableS2.xlsx-sig6nolsc_txt-Unnamed_746
Caption: Supplemental Material

Genes (10): SCN2B, WDR26, RNF135, MVP, LHX4, NUP42, ZNF587, GNAL, RPS10, KDM6B
Column: supp_jem.20130736_JEM_20130736_TableS2.xlsx-sig6nolsc_txt-Unnamed_747
Caption: Supplemental Material

Genes (10): OCRL, MYCN, RPS2, RNF14, LILRB1, WFDC2, ZNF593, SCN8A, GNAS, JOSD1
Column: supp_jem.20130736_JEM_20130736_TableS2.xlsx-sig6nolsc_txt-Unnamed_748
Caption: Supplemental Material

Genes (10): MYH14, GNB4, ZNHIT2, RPS20, WSB2, SCT, TRAK1, JUN, RNF146, LILRB2
Column: supp_jem.20130736_JEM_20130736_TableS2.xlsx-sig6nolsc_txt-Unnamed_749
Caption: Supplemental Material

Genes (10): JUNB, XPO1, GOLM1, OSGIN1, LILRB4, RPS6KA5, ZPBP, CAVIN2, RNF38, MYL3
Column: supp_jem.20130736_JEM_20130736_TableS2.xlsx-sig6nolsc_txt-Unnamed_750
Caption: Supplemental Material

Genes (10): XPR1, LIMS2, RNF4, ZSCAN5A, SEC14L2, MYL6, GOLPH3, RPUSD3, OPN3, JUP
Column: supp_jem.20130736_JEM_20130736_TableS2.xlsx-sig6nolsc_txt-Unnamed_751
Caption: Supplemental Material

Genes (10): N4BP3, SELENBP1, ANOS1, RPUSD4, GORASP1, RNF6, LMAN1L, OPTN, YARS1, ZWINT
Column: supp_jem.20130736_JEM_20130736_TableS2.xlsx-sig6nolsc_txt-Unnamed_752
Caption: Supplemental Material

Genes (9): LMNA, KARS1, RPL17, YBX1, SEMA6B, ORMDL2, NAB2, GORASP2, CNOT9
Column: supp_jem.20130736_JEM_20130736_TableS2.xlsx-sig6nolsc_txt-Unnamed_753
Caption: Supplemental Material

Genes (9): KBTBD8, YTHDF3, NAGA, SERINC2, OSMR, RRS1, LMO1, GP1BB, RPL22
Column: supp_jem.20130736_JEM_20130736_TableS2.xlsx-sig6nolsc_txt-Unnamed_754
Caption: Supplemental Material

Genes (8): SEZ6L2, NAGK, GPC4, YWHAB, KLHL29, RSAD1, RPL30, OTUB1
Column: supp_jem.20130736_JEM_20130736_TableS2.xlsx-sig6nolsc_txt-Unnamed_755
Caption: Supplemental Material

Genes (8): NANS, P2RX2, SF3A2, YWHAG, RPS24, KCNG1, GPD2, TYW1
Column: supp_jem.20130736_JEM_20130736_TableS2.xlsx-sig6nolsc_txt-Unnamed_756
Caption: Supplemental Material

Genes (8): NCALD, KCNIP2, P4HB, GPR160, YWHAH, RSL1D1, RPS6KA3, SUGP1
Column: supp_jem.20130736_JEM_20130736_TableS2.xlsx-sig6nolsc_txt-Unnamed_757
Caption: Supplemental Material

Genes (8): GPR161, KCNJ14, SGPP2, RPS6KA4, RUNX3, PA2G4, YWHAQ, NCDN
Column: supp_jem.20130736_JEM_20130736_TableS2.xlsx-sig6nolsc_txt-Unnamed_758
Caption: Supplemental Material

Genes (8): PABPN1, YWHAZ, NCOR2, TPRA1, SH3BP2, RUVBL1, KCNJ15, RRAS
Column: supp_jem.20130736_JEM_20130736_TableS2.xlsx-sig6nolsc_txt-Unnamed_759
Caption: Supplemental Material

Genes (8): KCNJ5, GPR176, RUVBL2, NDEL1, ZFAND6, RRAS2, SHARPIN, PACS1
Column: supp_jem.20130736_JEM_20130736_TableS2.xlsx-sig6nolsc_txt-Unnamed_760
Caption: Supplemental Material

Genes (8): KCNK1, SAC3D1, SIPA1L2, RRM2B, PACSIN3, GPR27, TSLIG1, NDRG1
Column: supp_jem.20130736_JEM_20130736_TableS2.xlsx-sig6nolsc_txt-Unnamed_761
Caption: Supplemental Material

Genes (8): PAFAH1B1, RSAD2, KISS1R, KCNK6, SAMD1, SIRT5, ZDHHC14, NDRG2
Column: supp_jem.20130736_JEM_20130736_TableS2.xlsx-sig6nolsc_txt-Unnamed_762
Caption: Supplemental Material

Genes (8): KCNK7, ADGRG2, ZFP36L1, RTP4, ANKS6, PALLD, NDUFB8, SIVA1
Column: supp_jem.20130736_JEM_20130736_TableS2.xlsx-sig6nolsc_txt-Unnamed_763
Caption: Supplemental Material

Genes (8): KCNN4, NEBL, GPRASP2, RUFY2, SLAMF7, ZNF135, PALM, SART1
Column: supp_jem.20130736_JEM_20130736_TableS2.xlsx-sig6nolsc_txt-Unnamed_764
Caption: Supplemental Material

Genes (8): KCTD10, PAM, RXRA, GPRC5C, NEDD9, P3H4, SLC12A3, ZNF207
Column: supp_jem.20130736_JEM_20130736_TableS2.xlsx-sig6nolsc_txt-Unnamed_765
Caption: Supplemental Material

Genes (8): SCAMP3, RYR3, KCTD11, SLC12A9, RNF115, PAPSS2, GPS2, NEO1
Column: supp_jem.20130736_JEM_20130736_TableS2.xlsx-sig6nolsc_txt-Unnamed_766
Caption: Supplemental Material

Genes (8): KCTD15, SCARB1, PARP12, NEU1, SLC13A3, S100A4, ZSWIM1, GPT2
Column: supp_jem.20130736_JEM_20130736_TableS2.xlsx-sig6nolsc_txt-Unnamed_767
Caption: Supplemental Material

Genes (8): SLC17A1, SCFD2, ZYX, NAMPT, KCTD5, NEURL1, S100A6, GRAMD1C
Column: supp_jem.20130736_JEM_20130736_TableS2.xlsx-sig6nolsc_txt-Unnamed_768
Caption: Supplemental Material

Genes (6): GRB2, SLC18A2, SAMHD1, KCTD7, SCO1, NF2
Column: supp_jem.20130736_JEM_20130736_TableS2.xlsx-sig6nolsc_txt-Unnamed_769
Caption: Supplemental Material

Genes (7): PBX3, GREM1, KDELR1, SAMSN1, AIMP1, NFE2L1, SLC22A4
Column: supp_jem.20130736_JEM_20130736_TableS2.xlsx-sig6nolsc_txt-Unnamed_770
Caption: Supplemental Material

Genes (7): NFKB2, GRHL1, SLC22A7, SASH1, PCDH1, SDAD1, KDELR2
Column: supp_jem.20130736_JEM_20130736_TableS2.xlsx-sig6nolsc_txt-Unnamed_771
Caption: Supplemental Material

Genes (7): GRIN2C, SLC25A10, SBF2, NFKBIA, PCDH17, ENTR1, KHSRP
Column: supp_jem.20130736_JEM_20130736_TableS2.xlsx-sig6nolsc_txt-Unnamed_772
Caption: Supplemental Material

Genes (7): KIAA0040, PCDHGC3, GRK4, NFKBIL1, SDF2L1, SCD5, SLC27A2
Column: supp_jem.20130736_JEM_20130736_TableS2.xlsx-sig6nolsc_txt-Unnamed_773
Caption: Supplemental Material

Genes (7): SLC28A1, NGRN, CEP170B, GRK5, SELENOM, PCGF2, SHISA5
Column: supp_jem.20130736_JEM_20130736_TableS2.xlsx-sig6nolsc_txt-Unnamed_774
Caption: Supplemental Material

Genes (7): GRK6, TRAPPC9, SDC1, SERBP1, SLC2A14, GARRE1, PCGF3
Column: supp_jem.20130736_JEM_20130736_TableS2.xlsx-sig6nolsc_txt-Unnamed_775
Caption: Supplemental Material

Genes (7): ECPAS, PCNX1, GSR, SLC2A3, SETDB2, TMEM147, SDC3
Column: supp_jem.20130736_JEM_20130736_TableS2.xlsx-sig6nolsc_txt-Unnamed_776
Caption: Supplemental Material

Genes (6): CHMP1A, SEMA6D, SETMAR, GSTM2, SLC2A9, NME4
Column: supp_jem.20130736_JEM_20130736_TableS2.xlsx-sig6nolsc_txt-Unnamed_777
Caption: Supplemental Material

Genes (7): NNT, PCSK1N, RRP12, SEMA7A, GTF2F1, SLC37A1, SF3A2
Column: supp_jem.20130736_JEM_20130736_TableS2.xlsx-sig6nolsc_txt-Unnamed_778
Caption: Supplemental Material

Genes (6): SELENOP, GTF3A, NOTCH3, PCSK7, SF3A3, SLC39A8
Column: supp_jem.20130736_JEM_20130736_TableS2.xlsx-sig6nolsc_txt-Unnamed_779
Caption: Supplemental Material

Genes (6): TMEM131L, GTSE1, SRSF1, NIPAL3, CDK16, SLC6A2
Column: supp_jem.20130736_JEM_20130736_TableS2.xlsx-sig6nolsc_txt-Unnamed_780
Caption: Supplemental Material

Genes (7): NPAS2, SERF2, SBNO2, SLC6A8, SCAF4, PCYT2, H2AZ2
Column: supp_jem.20130736_JEM_20130736_TableS2.xlsx-sig6nolsc_txt-Unnamed_781
Caption: Supplemental Material

Genes (7): H2AX, ZFR2, SLC7A1, SRSF7, NPC2, SERINC3, PDE4D
Column: supp_jem.20130736_JEM_20130736_TableS2.xlsx-sig6nolsc_txt-Unnamed_782
Caption: Supplemental Material

Genes (5): PDE9A, HABP4, NPDC1, SLC9A5, SFSWAP
Column: supp_jem.20130736_JEM_20130736_TableS2.xlsx-sig6nolsc_txt-Unnamed_783
Caption: Supplemental Material

Genes (6): RALGAPB, HACE1, SFXN4, SMAD6, NPEPL1, PDGFB
Column: supp_jem.20130736_JEM_20130736_TableS2.xlsx-sig6nolsc_txt-Unnamed_784
Caption: Supplemental Material

Genes (7): PDK4, SH3BGR, ADIG, NPR2, HBA2, G2E3, SERPINB9
Column: supp_jem.20130736_JEM_20130736_TableS2.xlsx-sig6nolsc_txt-Unnamed_785
Caption: Supplemental Material

Genes (6): SH3D19, SERPINI1, PDLIM5, SMARCE1, NQO1, ISCA1
Column: supp_jem.20130736_JEM_20130736_TableS2.xlsx-sig6nolsc_txt-Unnamed_786
Caption: Supplemental Material

Genes (7): SIL1, PDLIM7, SESN1, NR2F1, SMU1, TMEM181, HCN2
Column: supp_jem.20130736_JEM_20130736_TableS2.xlsx-sig6nolsc_txt-Unnamed_787
Caption: Supplemental Material

Genes (7): ATOSB, PDXK, HDGFL3, SNPH, SF3B1, NR2F2, SIPA1L3
Column: supp_jem.20130736_JEM_20130736_TableS2.xlsx-sig6nolsc_txt-Unnamed_788
Caption: Supplemental Material

Genes (6): HECA, NR2F6, PRMT5, SORBS3, SFI1, PEA15
Column: supp_jem.20130736_JEM_20130736_TableS2.xlsx-sig6nolsc_txt-Unnamed_789
Caption: Supplemental Material

Genes (8): SLC12A8, HECTD2, SOX12, NR4A1, LONRF1, PEG10, SFPQ, MEAK7
Column: supp_jem.20130736_JEM_20130736_TableS2.xlsx-sig6nolsc_txt-Unnamed_790
Caption: Supplemental Material

Genes (7): SOX4, HELLS, PEPD, SLC13A3, SRSF5, NRGN, LOXL2
Column: supp_jem.20130736_JEM_20130736_TableS2.xlsx-sig6nolsc_txt-Unnamed_791
Caption: Supplemental Material

Genes (7): PLPPR2, HERC5, NRL, SLC16A7, PEX10, SP8, SRSF6
Column: supp_jem.20130736_JEM_20130736_TableS2.xlsx-sig6nolsc_txt-Unnamed_792
Caption: Supplemental Material

Genes (8): HES1, SLC16A9, NRP1, ITPRIP, PEX14, SPACA3, MACROD1, SFXN4
Column: supp_jem.20130736_JEM_20130736_TableS2.xlsx-sig6nolsc_txt-Unnamed_793
Caption: Supplemental Material

Genes (7): PGD, SLC19A1, NSFL1C, SGCE, SPAG16, TMEM200A, HES4
Column: supp_jem.20130736_JEM_20130736_TableS2.xlsx-sig6nolsc_txt-Unnamed_794
Caption: Supplemental Material

Genes (8): SH3GLB1, NRROS, NUCB1, SLC1A3, ALKBH7, HES6, PPP1R18, PGF
Column: supp_jem.20130736_JEM_20130736_TableS2.xlsx-sig6nolsc_txt-Unnamed_795
Caption: Supplemental Material

Genes (8): KIF5C, NUDC, PHF1, SLC25A10, HEY1, SH3YL1, LRRC43, SPON1
Column: supp_jem.20130736_JEM_20130736_TableS2.xlsx-sig6nolsc_txt-Unnamed_796
Caption: Supplemental Material

Genes (8): SIGIRR, LRRC45, HEY2, PHLDA1, NUDT3, SLC25A15, SPSB4, KLF13
Column: supp_jem.20130736_JEM_20130736_TableS2.xlsx-sig6nolsc_txt-Unnamed_797
Caption: Supplemental Material

Genes (8): SPTBN1, SLC25A19, HHEX, PHLDA3, SIRT3, NUDT4, DRC3, KLF16
Column: supp_jem.20130736_JEM_20130736_TableS2.xlsx-sig6nolsc_txt-Unnamed_798
Caption: Supplemental Material

Genes (8): LRRTM1, KLF3, U2SURP, HIC2, PHTF2, SLC25A26, SIX5, NUDT9
Column: supp_jem.20130736_JEM_20130736_TableS2.xlsx-sig6nolsc_txt-Unnamed_799
Caption: Supplemental Material

Genes (8): SSC4D, SLAIN1, NUMA1, KLF5, SLC27A2, HIP1, PI4K2A, LTBP4
Column: supp_jem.20130736_JEM_20130736_TableS2.xlsx-sig6nolsc_txt-Unnamed_800
Caption: Supplemental Material

Genes (8): HIPK1, KLF6, OAS1, SLAMF8, PICALM, SLC29A1, SRL, LTBR
Column: supp_jem.20130736_JEM_20130736_TableS2.xlsx-sig6nolsc_txt-Unnamed_801
Caption: Supplemental Material

Genes (8): LYPD1, SLC29A2, SLC12A5, SRPX2, PIK3C2B, HIPK2, OAS3, KLHL15
Column: supp_jem.20130736_JEM_20130736_TableS2.xlsx-sig6nolsc_txt-Unnamed_802
Caption: Supplemental Material

Genes (8): KLHL23, SRSF12, SLC12A6, SLC38A5, PIM1, OGDHL, LYPLA2, HIPK3
Column: supp_jem.20130736_JEM_20130736_TableS2.xlsx-sig6nolsc_txt-Unnamed_803
Caption: Supplemental Material

Genes (8): PINK1, KLK15, SLC39A11, LYZL2, OGFR, SSTR2, SLC12A7, H2AC17
Column: supp_jem.20130736_JEM_20130736_TableS2.xlsx-sig6nolsc_txt-Unnamed_804
Caption: Supplemental Material

Genes (8): ST18, SLC39A4, OPTN, PIP5K1B, KLKB1, LYZL4, SLC16A11, H2BC12
Column: supp_jem.20130736_JEM_20130736_TableS2.xlsx-sig6nolsc_txt-Unnamed_805
Caption: Supplemental Material

Genes (8): ST6GALNAC4, PIP4K2C, KLRC3, H2AC18, LZTS1, SLC43A3, SLC67A1, OR7A17
Column: supp_jem.20130736_JEM_20130736_TableS2.xlsx-sig6nolsc_txt-Unnamed_806
Caption: Supplemental Material

Genes (8): PITPNA, MAG, SLC23A2, SLC5A6, H4C14, STEAP1, ORMDL2, KPNA2
Column: supp_jem.20130736_JEM_20130736_TableS2.xlsx-sig6nolsc_txt-Unnamed_807
Caption: Supplemental Material

Genes (8): SLC25A36, HK2, MAG, PITPNM1, STXBP2, OS9, KPNA4, SLC6A15
Column: supp_jem.20130736_JEM_20130736_TableS2.xlsx-sig6nolsc_txt-Unnamed_808
Caption: Supplemental Material

Genes (8): SLC6A6, MAGEA10, KPNB1, OSBP2, SUN3, MNX1, SLC2A1, PITX1
Column: supp_jem.20130736_JEM_20130736_TableS2.xlsx-sig6nolsc_txt-Unnamed_809
Caption: Supplemental Material

Genes (8): SLC6A8, KRT18, SLC2A3, SYDE1, HMGB3, OSBPL2, PKIA, MAGEA2
Column: supp_jem.20130736_JEM_20130736_TableS2.xlsx-sig6nolsc_txt-Unnamed_810
Caption: Supplemental Material

Genes (8): SLC30A4, HMGN2, SYK, KRT6B, MAGEB18, OSGEP, SMARCC1, PKM
Column: supp_jem.20130736_JEM_20130736_TableS2.xlsx-sig6nolsc_txt-Unnamed_811
Caption: Supplemental Material

Genes (8): PKP3, KRT7, OTUB1, MAP1LC3A, SMPDL3B, SLC37A1, SYNE1, HNRNPA0
Column: supp_jem.20130736_JEM_20130736_TableS2.xlsx-sig6nolsc_txt-Unnamed_812
Caption: Supplemental Material

Genes (8): PLAGL2, KRTCAP2, SNAPC4, P2RX2, SYNGAP1, SLC41A1, HNRNPA2B1, MAP2K2
Column: supp_jem.20130736_JEM_20130736_TableS2.xlsx-sig6nolsc_txt-Unnamed_813
Caption: Supplemental Material

Genes (8): PLAU, L2HGDH, MAP2K3, HNRNPAB, NHERF2, TAF4, SNAPC5, LPAR6
Column: supp_jem.20130736_JEM_20130736_TableS2.xlsx-sig6nolsc_txt-Unnamed_814
Caption: Supplemental Material

Genes (7): MAP2K5, P4HA2, SNX8, PLCB1, TAP1, HNRNPD, LAD1
Column: supp_jem.20130736_JEM_20130736_TableS2.xlsx-sig6nolsc_txt-Unnamed_815
Caption: Supplemental Material

Genes (8): LAMA2, HNRNPF, SMAD4, SORD, TAS2R45, MAP4, PLCB2, P4HB
Column: supp_jem.20130736_JEM_20130736_TableS2.xlsx-sig6nolsc_txt-Unnamed_816
Caption: Supplemental Material

Genes (8): LAMA3, PABPN1, MAPK4, SOX12, TBC1D2, PLCB3, HNRNPH3, SMAD6
Column: supp_jem.20130736_JEM_20130736_TableS2.xlsx-sig6nolsc_txt-Unnamed_817
Caption: Supplemental Material

Genes (8): SMARCA2, HNRNPU, PLD1, TBC1D22A, MAPK8IP1, LAMB3, SPSB2, PACS1
Column: supp_jem.20130736_JEM_20130736_TableS2.xlsx-sig6nolsc_txt-Unnamed_818
Caption: Supplemental Material

Paper: PMC3892968 (part 8 of 10)
